Source: Rummagene, which extracts columns of genes from supplementary tables. Genes are given as human symbols even where the study used another organism, and not in the table's order.

Genes (40): RACK1, NME2, SGK1, XBP1, PPP1R15A, KLF6, PTGES3, DKC1, ATG12, PFKFB3, SRSF11, CUL3, BHLHE40, JUN, UBE2D3, TMEM185B, SLC3A2, FLNA, HNRNPL, EHD1, NAB2, GNAS, DUSP1, FOSL1, ARF4, PLEC, SDC4, PHLDA1, OCIAD1, TMBIM6, B4GALT1, PTP4A1, SEC11A, MATR3, ITM2B, FOS, THBS1, RPSA, SMARCA5, FOSB
Column: rsob180011supp1.csv--gene_name
Caption: Supplementary data file 1

Genes (40): RACK1, MATR3, SEC11A, DUSP1, PFKFB3, RPSA, BHLHE40, DKC1, UBE2D3, NME1-NME2, GNAS, SLC3A2, HNRNPL, OCIAD1, ATG12, PPP1R15A, KLF6, NAB2, PTP4A1, EHD1, B4GALT1, TMEM185B, ITM2B, PTGES3, PLEC, ARF4, PHLDA1, CUL3, FOSL1, THBS1, SRSF11, TMBIM6, FOSB, FLNA, SGK1, XBP1, SMARCA5, SDC4, JUN, FOS
Column: rsob180011supp1.csv--ensid
Caption: Supplementary data file 1

Paper: PMC6119861
